Gene lists read by software from the paper's tables and supplementary files (Rummagene). Names were converted to human gene symbols, whatever the organism studied; row order is not kept.

Genes (915): AASDHPPT ABCE1 ABHD11 ACADL ACAT1 ACBD6 ACER3 ACSL5 ACYP1 ADH5 ADI1 ADK AFTPH AGO1 AGPS AHCY AHSP AIMP1 AK3 AK6 AKAP8L AKR1A1 ALDH2 ALYREF AMD1 ANAPC15 ANKFY1 ANKHD1 ANKRD28 ANP32E AP1AR AP3S1 APEX1 APIP APOOL APRT ARGLU1 ARL2BP ARL4A ARMC1 ASNS ASPH ATG3 ATP5F1A ATP5F1C ATP5F1D ATP5IF1 ATP5MC1 ATP5MC2 ATP5MC3 ATP5ME ATP5MG ATP5PB ATP5PF ATP5PO ATXN10 AURKAIP1 BAG1 BANF1 BAZ1A BCL2L13 BEX1 BIRC5 BMS1 BRIX1 BRWD1 BTF3 BTG3 BUB3 BZW2 C11orf58 C15orf40 C1QBP CACYBP CAND1 CANX CAPRIN1 CASP3 CASP6 CBX3 CBX5 CCAR1 CCDC167 CCDC59 CCDC6 CCDC88A CCNB1IP1 CCS CCT3 CCT4 CCT5 CCT7 CCT8 CDCA4 CDK2AP1 CDK4 CDK6 CDV3 CEBPZ CENPH CENPS CENPU CETN3 CFAP298 CHCHD1 CHCHD4 CHCHD6 CHLSN CHRAC1 CHTOP CIAO2A CINP CKAP5 CKS2 CLIC1 CLIC4 CLNS1A CLTA CLTB CMSS1 CNBP CNIH4 CNOT7 COG3 COMMD10 COMT COPS3 COPS5 COX17 COX20 COX5A COX6A1 COX7A2 COX7C CRK CRYL1 CS CSE1L CTDSPL2 CXXC5 CYC1 DAZAP1 DBI DCTN2 DCTN3 DDB1 DDX1 DDX17 DDX18 DDX21 DDX24 DDX27 DDX39A DDX46 DEK DENR DHFR DHX15 DHX29 DHX9 DIABLO DKC1 DLD DNAJA1 DNAJA2 DNAJC19 DNAJC2 DNAJC8 DNAJC9 DNMT1 DNPH1 DPM1 DPY30 DR1 DRAP1 DRG1 DSCC1 DTNBP1 DTYMK DUT DYNC1LI1 DYNLL1 DYNLRB1 E2F3 EBNA1BP2 ECHS1 EEF1A1 EEF1B2 EEF1D EEF1G EEF2 EIF1AX EIF1B EIF2A EIF2S2 EIF3A EIF3B EIF3D EIF3E EIF3F EIF3H EIF3I EIF3J EIF3M EIF4A1 EIF4A2 EIF4A3 EIF4B EIF4E EIF4E2 EIF4EBP1 EIF4EBP2 EIF4H EIF5B EIF6 ELAVL1 ELOVL6 EMC2 EMG1 EML4 EMP3 ENO1 ENPP4 ENY2 EPN1 EPRS1 ERBB3 ERH ESCO1 ESD ESF1 ETNK1 ETV6 EWSR1 EXOSC3 EXOSC5 EXOSC8 FABP3 FABP5 FAM117A FAM162A FARSA FAXC FBL FDFT1 FDPS FDX1 FH FIBP FKBP3 FKBP4 FLAD1 FMC1 FNTA FUS FXN FXR1 FZD5 G3BP1 GADD45GIP1 GAPDH GAR1 GATA1 GEMIN7 GFUS GGH GLRX3 GLRX5 GMPS GNA15 GNL3 GOLIM4 GOT2 GPN3 GRHPR GRSF1 GSPT1 GSTO1 GTPBP4 GUK1 H2AZ1 H2AZ2 H3-3A HACD3 HACD4 HAT1 HAUS6 HBS1L HDAC2 HDGF HDIP1 HEBP1 HELLS HIGD2A HINT1 HLTF HMGB1 HMGB2 HMGB3 HMGN1 HMGN3 HMGN5 HNRNPA0 HNRNPA1 HNRNPA2B1 HNRNPAB HNRNPD HNRNPDL HNRNPK HNRNPM HNRNPR HNRNPU HPRT1 HSD11B1L HSD17B10 HSD17B12 HSDL2 HSP90AA1 HSP90AB1 HSPA14 HSPA4 HSPA5 HSPA9 HSPD1 HSPE1 HYPK IARS1 IDI1 IFRD2 IGF2BP2 ILF2 ILF3 ILKAP IMP3 IPO5 IQGAP2 ITGA4 ITPA KARS1 KDM5B KGD4 KHSRP KIF2A KIT KLHDC2 KNOP1 KPNA2 KPNA3 KPNA4 KPNB1 KRTCAP2 KTN1 LACTB LAMTOR5 LAPTM4B LARP1 LARP4 LARS1 LDB1 LLPH LMO2 LRPPRC LRRC59 LSM2 LSM4 LSM5 LSM6 LSM7 LSM8 LUC7L3 LYAR LYSET M6PR MACO1 MACROH2A1 MAD2L1 MAGOH MAGOHB MAK16 MAMDC4 MAN1A1 MANF MAT2A MAZ MBIP MBNL3 MCM2 MCM3 MCM4 MCM5 MCM6 MCM7 MDH1 MDH2 MDK MEF2C METAP2 METTL5 MFF MICOS13 MIF MLLT10 MND1 MOB1B MORF4L2 MPHOSPH10 MRPL11 MRPL13 MRPL15 MRPL17 MRPL18 MRPL19 MRPL20 MRPL22 MRPL24 MRPL27 MRPL3 MRPL35 MRPL37 MRPL38 MRPL40 MRPL50 MRPL51 MRPL55 MRPL57 MRPL58 MRPS14 MRPS15 MRPS21 MRPS23 MRPS24 MRPS26 MRPS30 MRPS31 MRPS33 MRTO4 MSH6 MSI2 MSMO1 MTCH1 MTDH MTF2 MTHFD1 MTSS1 MYB MYBBP1A MYCT1 MYO5A NAA15 NAA50 NANS NAP1L1 NAP1L4 NASP NCBP2 NDUFA10 NDUFA5 NDUFA9 NDUFAB1 NDUFB10 NDUFB2 NDUFB3 NDUFB5 NDUFB7 NDUFB8 NDUFC2 NDUFS2 NDUFS3 NDUFS4 NDUFS5 NDUFV2 NECAP2 NEDD8 NET1 NIBAN1 NIFK NIPSNAP2 NME1 NME2 NOL7 NOLC1 NONO NOP56 NOP58 NPM1 NPM3 NRIP1 NSA2 NSUN2 NUCKS1 NUCLEOLIN NUDC NUDT1 NUDT21 NUDT3 NUDT5 NUFIP1 NUP210 NUP50 NUP54 NUTF2 OLA1 ORC6 OSTC PABPC1 PABPC4 PABPN1 PAFAH1B1 PAFAH1B2 PAFAH1B3 PAICS PAIP1 PAIP2 PAK1IP1 PARK7 PARP1 PARVB PBDC1 PCBP2 PCLAF PCM1 PCNA PCNP PDAP1 PDCD4 PDCD5 PDS5A PEF1 PES1 PFDN2 PFDN4 PFDN6 PGAM5 PHB1 PHF5A PLP2 PMPCB PNN POLE4 POLR1F POLR1H POLR2D POLR2E POLR2F POLR2H POLR2I POMP POP7 PPA1 PPA2 PPIA PPID PPIF PPIG PPIH PPP1R14B PPP4R3B PRDX1 PRDX2 PRDX3 PRIM1 PRKAB2 PRMT1 PRPF40A PRXL2A PSIP1 PSMA3 PSMA4 PSMA5 PSMA6 PSMA7 PSMB1 PSMB2 PSMB3 PSMB4 PSMB7 PSMC4 PSMD1 PSMD11 PSMD14 PSMD2 PSMD3 PSMD6 PSMD7 PSMD8 PSME3 PSMG4 PTBP1 PTGR1 PTMA PTP4A2 PTPMT1 PTRH2 PUF60 PUM3 PWP1 PYCR1 PYCR3 QDPR QRICH1 RACK1 RAD21 RAD23B RALA RALBP1 RAN RANBP1 RARS1 RBIS RBM14 RBM3 RBM42 RBM8A RCC2 REX1BD REXO2 RFC1 RFC2 RFC3 RFC4 RFESD RFK RFTN1 RFXANK RGS10 RHEB RIDA RIF1 RNASEH2C RNF138 RNF2 RNF7 RNH1 RNPS1 ROMO1 RPA2 RPA3 RPF2 RPIA RPL10 RPL10A RPL11 RPL14 RPL15 RPL17-C18orf32 RPL21 RPL22 RPL22L1 RPL23 RPL23A RPL26L1 RPL27 RPL28 RPL29 RPL3 RPL31 RPL34 RPL35 RPL35A RPL36A-HNRNPH2 RPL36AL RPL37 RPL4 RPL5 RPL6 RPL7 RPL7A RPL7L1 RPLP0 RPLP2 RPN2 RPS11 RPS12 RPS13 RPS15 RPS15A RPS16 RPS17 RPS18 RPS19 RPS2 RPS20 RPS21 RPS23 RPS25 RPS27A RPS27L RPS28 RPS3 RPS3A RPS4X RPS5 RPS8 RPS9 RPSA RRAGC RRM1 RRP15 RSL1D1 RSL24D1 RTCB RTF1 RTRAF RUVBL1 RYBP S100A4 SAFB SAP18 SAP30 SAR1A SCAND1 SCOC SDAD1 SDHB SEC11A SEC61B SEC61G SELENBP1 SELENOH SERBP1 SERPINB6 SERPINI1 SF3A3 SF3B3 SF3B4 SF3B6 SFPQ SINHCAF SIVA1 SKA2 SKIC8 SLC25A3 SLC25A5 SLC25A6 SLC29A1 SLIRP SMARCE1 SMC2 SMC3 SMIM15 SMS SNRNP25 SNRNP40 SNRPA1 SNRPB SNRPC SNRPD1 SNRPE SNRPF SNRPG SNU13 SOD1 SPC24 SQLE SREK1IP1 SRM SRP14 SRP19 SRP9 SRPK1 SRRM1 SRSF1 SRSF10 SRSF2 SRSF3 SRSF4 SRSF5 SRSF7 SSB SSBP1 SSR3 SSR4 SSRP1 ST13 STMN1 STOML2 STPG4 STRAP STYX SUCLG1 SUCLG2 SUGT1 SUMO1 SUMO2 SUPT16H SUZ12 SYNCRIP TAF11 TAF1D TAF9 TBCA TBCB TCEA1 TCERG1 TCP1 TERB1 TERF2IP TFAM TFDP1 TFG TFRC TGIF2-RAB5IF THOC7 THRAP3 THUMPD1 THYN1 TIA1 TIFA TIMM10 TIMM17B TIMM23 TIMM8A TK1 TKT TLE5 TMA16 TMED4 TMED7 TMEM106C TMEM123 TMEM126A TMEM147 TMEM223 TMX4 TNPO1 TOMM20 TOMM7 TOP2A TP53 TPR TRAPPC5 TRIM28 TRIM37 TRMT112 TRNT1 TSC22D1 TSLIG3A TSPAN33 TSSC4 TSTD1 TTLL12 TUBA1B TUBA4A TUBB TUBB4B TUFM TXN TXN2 TXNDC17 TXNL1 TXNL4A U2SURP UBAC1 UBE2K UBE2M UBE2S UCHL5 UNG UPF3B UQCC3 UQCC5 UQCR10 UQCRC1 UQCRC2 UQCRFS1 UQCRQ URI1 URM1 USP10 USP14 USP5 UTP15 UTP23 UTP6 UXT VAMP5 VBP1 VCP VDAC1 VDAC2 VDAC3 VMP1 VPS35 VRK1 WDR12 WDR18 WDR33 WDR43 WDR5 WDR82 WEE1 WFDC2 XPO1 XPO4 XPO5 XPOT XRN2 XTBD1 YBX1 YBX3 YIPF4 YTHDF2 YWHAB YWHAH YWHAQ ZC3H13 ZC3H15 ZCCHC17 ZCCHC9 ZFP2 ZFR ZGPAT ZNF146 ZNF22 ZNHIT1
Column: ADVS-11-2403095-s017.xlsb-Neutrophil-myeloid_progenitors-gene

Genes (488): ACAP2 ACER3 ACSL4 ADGRE5 ADIPOR2 AEBP2 AFF4 AGO2 AHI1 AHR AKT1 ALDH2 ALOX5 ALOX5AP ALS2 AMFR AMZ2 ANKRD13A ANXA1 ANXA6 AP1AR AP3S1 ARF1 ARF4 ARGLU1 ARHGAP25 ARHGDIB ARHGEF2 ARHGEF6 ARL5B ARL6IP1 ARRB2 ASPH ATF4 ATP1A1 ATP2A3 ATP2B1 ATP5PB ATP6V0B ATP8B1 ATXN7 BAZ1A BCAP31 BCL2A1 BHLHE40 BIN1 BIRC3 BNIP3L BRD7 BTF3 BTF3L4 BTK C11orf58 C6orf62 CALM1 CAMK2D CAMLG CAPG CASS4 CCDC88A CCL2 CCN3 CCNI CCNL1 CD164 CD37 CD53 CD63 CD81 CD82 CDC37 CDC50A CDK14 CDK2AP2 CDKN1A CDNF CDV3 CEP170 CHD3 CHSY1 CISD2 CLIC1 CLINT1 CNBP CNOT2 CNOT9 CORO1C COX6A1 CREM CRIP1 CRK CSDE1 CSF2RB CSRNP1 CTNNB1 CTSC CTSD CTSH CYBA CYTH1 CYTH3 CYTH4 CYTIP DAZAP1 DBI DCXR DDIT4 DDX17 DDX3X DDX5 DENND2C DENND4A DGKZ DHRS9 DNAJA1 DNAJB6 DNASE1L3 DPY19L1 DYNLT3 ECHS1 EEF1B2 EEF2 EGFL7 EGR1 EIF1 EIF1AX EIF3G EIF3H EIF3L EIF4A1 EIF4B EIF4E EIF4EBP2 EIF4G2 EIF6 ELL2 EMILIN2 EMP3 ENO1 EPB41L2 ERBB3 ETF1 EWSR1 FAM110A FCER1A FCER1G FKBP5 FLI1 FOSB FOXO3 FOXP1 FUS GADD45B GALNT3 GAPDH GATA2 GCSAML GINM1 GLA GLS GMFG GNA13 GNPTAB GOLGA7 GPR183 GPR34 GRK2 GSE1 HDC HEATR3 HERPUD1 HES1 HIF1A HIGD1A HK1 HMGB1 HMGN3 HNRNPA0 HNRNPA1 HNRNPDL HNRNPH1 HNRNPU HPGD HRH4 HS6ST1 HYI ICAM1 ID2 IER3 IER5 IFT20 IL2RA IL33R IL4R IL6R INPP5D IQGAP2 IRF2BP2 ITGA5 ITGB7 ITM2B ITM2C JARID2 KARS1 KIT KLF10 KLF4 KLF6 KMT2C KMT2E KRTCAP2 LAMTOR4 LAT2 LCP2 LENG8 LEPROTL1 LIF LITAF LLPH LMAN2 LMNA LTC4S LUC7L3 LYN M6PR MAMDC4 MAP2K3 MAPK1 MARCHF6 MAT2A MBOAT7 METRNL MGST1 MITF MLPH MOB1A MRPL57 MS4A2 MT-ATP6 MT-CO1 MT-CO2 MT-CO3 MT-CYB MT-ND2 MT-ND3 MT-ND4 MT-ND5 MTDH MVP MYADM MYC MYO5A NABP1 NAMPT NDFIP1 NDUFB2 NDUFB9 NEDD9 NET1 NFKB1 NFKBIB NFKBID NFKBIZ NME2 NONO NOTCH2 NR4A1 NR4A3 NUCLEOLIN NUDT21 NUDT3 NUFIP2 OAZ1 ORAI3 OSTC OSTF1 P2RX1 P2RY14 P4HA1 PAFAH2 PAG1 PALM2AKAP2 PCBP2 PCF11 PCMT1 PCNP PDZD8 PELI1 PER1 PFDN2 PFKFB3 PHACTR1 PHF11 PIM1 PIP4K2A PLA2G7 PLAUR PLCL2 PLEKHA1 PLEKHA2 PLK3 PNISR PPA2 PPAN PPP1R15A PPP4R3A PRDX1 PRDX4 PRKACB PRKAR1A PRKCB PRP4K PSMD13 PTBP1 PTGS1 PTMA PTP4A2 PTPN18 PTPN7 PVRIG RAB11A RAB27B RAB32 RABAC1 RAC2 RAF1 RALY RANBP2 RAPGEF2 RARA RASA2 RASGEF1B RBBP6 RBBP7 RBM3 RBM39 RBMS1 RCAN1 REEP5 REL RFESD RGCC RGS19 RGS2 RHOF RHOH RNF121 RNF19B RNH1 RPL10 RPL14 RPL22L1 RPL35A RPL36AL RPL37 RPL39 RPL5 RPL7 RPS12 RPS3A RPS6KA3 RTF2 RTN4 RUNX1 RYBP S100A10 SAMSN1 SAP18 SARAF SDF4 SEC61B SEC61G SELENOF SELENOW SEPTIN9 SERINC3 SERPINB6 SF3B1 SF3B6 SFPQ SH3KBP1 SKIL SLC18A2 SLC25A3 SLC25A6 SLC30A2 SLC71A1 SMAP2 SMARCA5 SNAPC1 SNRNP70 SNU13 SOCS1 SON SPCS3 SPI1 SPINT2 SPNS1 SPOCK2 SPON2 SQSTM1 SRGN SRRM1 SRSF1 SRSF2 SRSF5 SRSF6 SSB SSR2 SSR3 ST13 ST8SIA4 STAT3 STK17B STK24 STK26 STX11 STXBP5 SWAP70 SYNCRIP SYNE2 SYPL1 SYTL3 SZRD1 TAF10 TAMALIN TCF25 TESC TESK2 TET2 TFPI2 TGFB1 THOC2 THOC7 TIAL1 TIMM17B TIMP1 TIPARP TLE4 TMBIM1 TMED10 TMED8 TMEM106C TMEM245 TMX4 TNFAIP3 TNFAIP8 TOMM20 TOP2B TP53I11 TP53INP1 TPI1 TRAM1 TRAPPC5 TRIM28 TSC22D3 TSPO U2SURP UAP1 UBC UBXN2A UCP2 UNC13D VAPA VCP VEZF1 VIM VMP1 VPS37B VTI1B VWA5A WAS WBP2 WDR35 WEE1 XBP1 YBX3 YTHDF2 YWHAQ YWHAZ ZBTB1 ZC3H12A ZC3H15 ZEB2 ZFAND5 ZFAND6 ZFP36L1 ZRANB2
Column: ADVS-11-2403095-s017.xlsb-Basophils_DEGs-gene

Genes (1735): A1CF A2M AACS AADAC ABCA6 ABCB11 ABCC2 ABCD3 ABHD11 ABHD17C ABLIM1 ABLIM3 ACAA1 ACAA2 ACADS ACADSB ACADVL ACAT1 ACBD3 ACBD5 ACER3 ACO1 ACO2 ACOT4 ACOX1 ACOX2 ACSL3 ACSS1 ACSS3 ACTL6A ACTN4 ACTR10 ACVR1 ACVR2A ACYP1 ADCY6 ADGRL2 ADH5 ADI1 ADNP AFDN AFM AFMID AFP AGAP3 AGMO AGO1 AGPAT1 AGPAT2 AGPAT5 AGPS AGRN AGT AGXT AGXT2 AHCYL1 AHR AHSG AIG1 AJUBA AK1 AKAP7 AKAP9 AKR1A1 AKR1C2 AKR1D1 AKR7A2 AKT1S1 ALB ALCAM ALDH18A1 ALDH1A1 ALDH3A2 ALDH5A1 ALDH7A1 ALDH8A1 ALDOB ALKBH5 ALS2 AMBP AMFR AMIGO2 AMMECR1L AMN1 AMOTL2 ANGPTL3 ANKFY1 ANKHD1 ANKLE2 ANKRD28 ANKRD6 ANKS4B ANPEP ANXA13 ANXA2 ANXA4 ANXA5 ANXA6 ANXA9 AOPEP AP1AR AP2B1 APAF1 APEX1 APIP APLP2 APOA1 APOB APOE APOH APOOL APP APPBP2 APRT AQP8 ARF5 ARFIP1 ARHGAP1 ARHGAP21 ARHGAP29 ARHGAP35 ARHGAP5 ARHGEF10L ARHGEF38 ARID5B ARL1 ARL13B ARL3 ARL4A ARL5A ARL6 ARMC1 ARNT ARSL ASAP2 ASB13 ASGR1 ASGR2 ASPH ASRGL1 ASS1 ATF3 ATG4D ATG9A ATOSA ATP11A ATP1A1 ATP1B1 ATP2A2 ATP2C1 ATP5F1A ATP5F1C ATP5F1D ATP5IF1 ATP5MC1 ATP5MC2 ATP5ME ATP5MK ATP5PB ATP5PF ATP5PO ATP6V1D ATP8B1 ATP9A ATRN ATXN2 AURKAIP1 AVPI1 B3GNT2 B9D1 BACE1 BAG1 BAG3 BAG6 BAIAP2L1 BAMBI BAZ2B BBOX1 BCAM BCAR1 BCAT1 BCAT2 BCKDK BCL2L1 BCL7A BCL9L BDH2 BET1 BEX1 BEX3 BEX4 BHMT BICC1 BLOC1S6 BLTP3B BMF BMPR1A BPHL BPNT2 BRD3 BRI3 BTBD2 BTBD6 BTBD7 BTF3L4 BTG3 BZW2 C11orf52 C11orf68 C12orf57 C19orf53 C1orf116 C1orf122 C1orf198 C1orf210 C3 C5 C5orf15 C6orf89 C8A C8B CACFD1 CADM1 CALD1 CAMK2D CAMSAP3 CANX CAPSL CARD10 CARHSP1 CASD1 CASP6 CAT CAV2 CAVIN1 CBR4 CBX1 CBX3 CBX5 CCDC142 CCDC71L CCL28 CCN1 CCN2 CCN3 CCNT2 CCSER2 CCT3 CD151 CD164 CD2AP CD9 CDC26 CDC42BPA CDC42BPB CDC42EP1 CDC42EP4 CDC42EP5 CDC50A CDH1 CDIPT CDKN2AIP CDNF CEP170B CERS2 CERS4 CETN3 CFAP298 CFAP36 CFAP68 CFD CFL2 CFTR CGNL1 CHCHD1 CHCHD5 CHCHD6 CHD6 CHD9 CHKA CHLSN CHMP2B CHP1 CHPT1 CHTOP CHURC1 CIAPIN1 CIDEB CIPC CISD2 CITED2 CKB CLCN3 CLDN1 CLDN10 CLDN4 CLDN6 CLDN7 CLSTN1 CLTA CLTB CLU CMPK1 CMTM8 CNIH4 CNN3 CNOT7 CNPY2 COBLL1 COG3 COL16A1 COL18A1 COL4A2 COL4A4 COL9A3 COMMD2 COMMD9 COMTD1 COPA COPB1 COPS3 COPS7A COQ4 COQ8A COQ9 COX11 COX20 COX7A1 COX7A2 COX7C CP CPB2 CPD CPN1 CPNE8 CPQ CPT1A CRCP CREB3L2 CRELD1 CRIM1 CRIP2 CRK CRLS1 CROT CRTAP CRYAB CRYBG1 CRYL1 CRYM CRYZ CSDE1 CSPP1 CTDSP1 CTDSP2 CTDSPL CTH CTNNA1 CTNNB1 CTNND1 CTSF CTSV CTTN CUL4B CUTA CXADR CXXC5 CYB5A CYP20A1 CYP27A1 CYP39A1 CYP4V2 CYTH2 CZIB DAAM1 DACH1 DAG1 DAZAP1 DBI DBN1 DCDC2 DCPS DCTN2 DCUN1D4 DCXR DDAH1 DDAH2 DDC DDOST DDR1 DDRGK1 DDX17 DDX24 DECR1 DEF8 DEPDC1B DERL1 DERL2 DFFA DHRS1 DHRS3 DHRS4 DHRS7 DHX40 DIABLO DIO1 DIPK1A DIPK2A DIRAS3 DLD DLG1 DLGAP1 DMD DNAJB1 DNAJB4 DNAJC10 DNAJC19 DNAJC22 DNAL4 DNLZ DOCK7 DPCD DPP4 DPP7 DPY19L1 DPY30 DPYD DPYS DSC2 DSG2 DSP DST DSTN DUSP1 DUSP22 DUSP3 DUSP6 DVL1 DYM DYNC1H1 DYNC1I2 DYNC1LI2 DYNC2H1 DYNC2LI1 DYNLL1 DYNLL2 DYNLRB1 DYNLT1 DYRK1B DZIP3 E2F5 EAPP ECHDC1 ECHDC2 ECHS1 ECI2 EEA1 EEF2 EEF2K EEIG2 EEPD1 EFNA1 EFNA4 EGFR EGR1 EHF EHHADH EIF1AX EIF1B EIF3L EIF4A2 EIF4EBP2 EIF4G2 ELF3 ELOB EMC10 EML2 ENAH ENHO ENKUR ENPP1 ENPP2 ENY2 EPAS1 EPB41L4A EPB41L4B EPB41L5 EPC1 EPCAM EPCIP EPHB4 EPHX1 EPHX2 EPN1 EPS8L2 ERBB2 EREG ERGIC1 ERGIC2 ERGIC3 ERH ERLEC1 ERLIN2 ERP29 ESD ESRP2 ETFA ETFDH ETFRF1 ETV1 ETV4 EVI5 EXOSC1 EXT1 F10 F11R F2 F3 F5 FADS6 FAH FAIM FAM110C FAM120A FAM131C FAM133B FAM13A FAM149A FAM162A FAM168B FAM20C FAM3C FAM81A FAM8A1 FARP1 FASN FBLIM1 FBP1 FBXL4 FBXL5 FBXO21 FBXO3 FBXW5 FDX1 FEM1C FERMT2 FGB FGFR2 FGFR3 FGFR4 FGFRL1 FGG FGL1 FH FIBIN FIBP FILIP1L FKBP1B FLNB FLRT2 FMC1 FMO3 FMO5 FMOD FN1 FNBP1L FNDC3A FNDC3B FOLR3 FOS FOSB FOXA1 FOXA2 FOXO3 FOXP2 FRMD3 FRMD4A FRMD4B FRMD6 FSTL3 FTCD FUBP3 FURIN FYB2 FZD5 FZD6 FZD7 GABARAPL1 GADD45G GALK1 GALM GALNT11 GAMT GANAB GAREM1 GATA6 GATM GC GCKR GCLC GCLM GEMIN2 GET1 GFM1 GFPT1 GGH GINM1 GJB1 GLCE GLG1 GLIS2 GLIS3 GLT8D1 GLUL GMNN GMPR2 GNA11 GNAI1 GNAI3 GNAS GOLGB1 GOLIM4 GOLM2 GOLPH3L GOT2 GPAA1 GPC3 GPC4 GPD1L GPHN GPRC5C GPT GRAMD1C GRB7 GRHPR GRINA GRTP1 GSN GSTA4 GSTK1 GSTO1 GTF2I GUCY1A1 GXYLT1 H1-0 H2BC5 H6PD HABP2 HACD2 HACD3 HACL2 HADH HADHA HAO2 HAX1 HBP1 HCFC1R1 HECTD1 HERPUD1 HES1 HGFAC HHEX HIBADH HIBCH HIGD2A HINT1 HIPK3 HLCS HMBOX1 HMGB3 HMGN1 HMGN3 HNF1B HNF4A HNRNPU HOMER1 HOOK3 HP1BP3 HPN HPX HRG HRH4 HS6ST1 HSBP1 HSD17B10 HSD17B11 HSD17B12 HSD17B2 HSD17B4 HSD17B6 HSD17B7 HSD17B8 HSDL2 HSP90AA1 HSP90B1 HSPA5 HSPB1 HSPB8 HSPE1 HSPG2 HTATIP2 HTATSF1 HYI HYPK IARS1 IBTK ICAM1 ID4 IDH1 IDH2 IDUA IER3 IFIT5 IFRD1 IFT46 IGFBP4 IGFBP5 IL1R1 IL1RAP ILF2 IMMP1L INHBC INSIG1 INSIG2 INSR IPO4 IPO8 IPO9 IQGAP2 IRAK3 IRF2BP2 IRF3 IRF6 IST1 ISYNA1 ITCH ITFG1 ITGA5 ITGA6 ITGAV ITGB5 ITGB8 ITIH2 ITIH4 IYD JAG1 JKAMP JUP KANK1 KANK2 KBTBD6 KCNJ16 KCNK5 KCNQ1 KDELR2 KDM5B KHSRP KIAA1217 KIDINS220 KIF12 KIF1C KIF21A KIF3A KIFAP3 KIFC3 KLF10 KLF11 KLF6 KLF9 KLHDC10 KLHDC3 KLHL24 KLKB1 KMO KMT5B KNG1 KPNA5 KRCC1 KRT10 KRT14 KRT18 KRT7 KRT8 KRT80 KRTCAP2 KTN1 LAD1 LAMB1 LAMC1 LAMC2 LAMTOR2 LANCL1 LAPTM4B LARP4 LDLRAD4 LECT2 LEPROT LGALS1 LGALSL LGR4 LIMA1 LIMCH1 LIN7C LLGL2 LMAN1 LMAN2 LMBRD1 LMF1 LMNA LMO7 LONP1 LONP2 LOXL1 LPGAT1 LPP LRATD2 LRP12 LRP5 LRPAP1 LRRC41 LRRC42 LSM7 LSM8 LSR LTBP3 LURAP1L LZTS2 LZTS3 MAFF MAGED1 MAGI1 MAGI3 MAGOH MAL MAL2 MALSU1 MAMDC4 MAML2 MAN1A1 MAN2A2 MANF MAOB MAP1LC3A MAP2K4 MAP3K1 MAP3K13 MAP3K21 MAP4K3 MAP7 MAPK6 MAPT MARVELD2 MAU2 MB21D2 MBD1 MBNL2 MBNL3 MBP MBTD1 MBTPS1 MCCC2 MCEE MCF2L MCRIP2 MCU MDH1 MDH2 MDK MEA1 MED1 MED21 MED23 MED28 MED31 MED8 MEIS1 MESD MESP1 MET MEX3D MFAP2 MFF MFGE8 MFSD6 MGAT4A MGMT MGST2 MICOS13 MID1IP1 MIDEAS MIGA1 MINDY1 MITF MKNK1 MLLT1 MMD MMP11 MMP14 MMP15 MMP2 MMP7 MOB3B MOCS2 MORF4L2 MPC2 MPDZ MPZL1 MPZL2 MRPL15 MRPL16 MRPL18 MRPL27 MRPL33 MRPL50 MRPL55 MRPS14 MRPS21 MRPS22 MRPS26 MRPS33 MRPS5 MRS2 MRTFB MSI2 MT-ATP6 MT-CO1 MT-CO2 MT-CO3 MT-CYB MT-ND1 MT-ND2 MT-ND3 MT-ND4 MT-ND4L MT-ND5 MT-ND6 MT1A MTA1 MTARC2 MTCH1 MTERF3 MTR MTRR MTTP MTX1 MTX2 MYDGF MYH14 MYO10 MYO1B MYO1E MYO5C MYO6 NABP2 NADK2 NAXE NBR1 NCBP2 NCKAP1 NCOR2 NCSTN NDFIP2 NDN NDRG2 NDUFA10 NDUFA11 NDUFA13 NDUFA5 NDUFA6 NDUFA8 NDUFB11 NDUFB2 NDUFB3 NDUFB4 NDUFB5 NDUFB7 NDUFB8 NDUFB9 NDUFC2 NDUFS1 NDUFS4 NDUFS5 NDUFS6 NDUFV2 NECTIN3 NEDD4L NEDD8 NEK1 NEK4 NEK6 NELFCD NENF NEO1 NET1 NFAT5 NFE2L1 NFE2L2 NFIA NFIB NFIC NFIX NFS1 NFU1 NGEF NHERF2 NHSL1 NHSL3 NID1 NIPSNAP2 NISCH NIT1 NIT2 NLN NME6 NME7 NNT NONO NOVA1 NPEPPS NPNT NQO2 NR1H4 NR2F2 NR2F6 NR5A2 NREP NRTN NSFL1C NUAK2 NUCKS1 NUDC NUDT12 NUDT14 NUDT19 NUDT2 NUDT7 NUMA1 NUS1 NYNRIN OBSL1 OCIAD2 OCLN OGFR OLFM2 OLFML3 ONECUT1 ONECUT2 OPTN ORMDL2 OSBP OSBPL1A OSGIN1 OSGIN2 OSTC OXA1L OXNAD1 P2RX4 P3H1 P3H2 P4HB PABPN1 PAFAH1B2 PAFAH1B3 PAH PAICS PAIP1 PAK4 PALM PALM3 PALMD PANK1 PANK3 PAPLN PAPSS1 PAQR5 PARD3 PARD6B PARK7 PARVA PATJ PATZ1 PAWR PBX1 PBX3 PCBD1 PCBP2 PCBP4 PCCB PCGF2 PCGF3 PCK1 PCM1 PCMTD1 PCNX4 PCSK6 PCYOX1 PCYT1A PDCD5 PDCD6 PDE5A PDE9A PDGFA PDGFC PDHA1 PDHB PDHX PDIA4 PDIA6 PDK4 PDLIM1 PDLIM5 PDZD11 PDZK1 PECR PEG10 PERP PFDN1 PFN2 PGAP2 PGC PGCKA1 PGRMC1 PHACTR4 PHF14 PHF3 PHGDH PHLDA2 PHLDB1 PHLDB2 PHYH PHYHIPL PI4K2B PIEZO1 PIGC PIGK PIGN PIGR PIGT PIK3AP1 PINK1 PJA1 PKD2 PKDCC PKHD1 PKP2 PKP4 PLAAT3 PLCB1 PLEC PLEKHA5 PLEKHA6 PLEKHA7 PLEKHB1 PLEKHG3 PLG PLPP2 PLS1 PLSCR1 PM20D2 PMEPA1 PMM1 PMPCB PNKD POGZ POLDIP2 POLDIP3 POLE4 POLR2F POMP PON2 POU2AF3 PPARGC1A PPCS PPFIA3 PPFIBP1 PPIB PPIF PPL PPM1H PPM1L PPP1CB PPP1R13B PPP1R14B PPP1R15A PPP1R8 PPP1R9A PPP2CB PPP2R1A PPP2R3A PRDX2 PRDX3 PRDX4 PRDX5 PREPL PRICKLE1 PRKAA1 PRKAB2 PRKAR2B PRKCI PRKCSH PRNP PROC PROS1 PROSER2 PROX1 PRPF39 PRPSAP1 PRRC1 PRRG4 PRSS8 PSAT1 PSENEN PSMC6 PSMG3 PTBP2 PTER PTK2 PTOV1 PTP4A1 PTPMT1 PTPN11 PTPN21 PTPN3 PTPRA PTPRF PTPRG PTPRK PTTG1IP PUF60 PUM3 QDPR QKI QNG1 QPRT QSER1 QSOX1 R3HDM2 RAB11B RAB11FIP3 RAB15 RAB17 RAB1A RAB25 RAB2A RAB32 RAB34 RAB4A RAB6A RABAC1 RABEP1 RABGAP1 RAC3 RAD23B RAI14 RANBP6 RAP2C RAPGEF2 RAPGEF5 RARRES2 RASL11A RASSF4 RASSF8 RASSF9 RB1CC1 RBBP8 RBFOX2 RBKS RBM12B RBM47 RBMS2 RBP4 RBPMS RCAN1 RCBTB1 RCN2 REEP3 RELCH REPIN1 RETREG2 REXO2 RHBDD2 RHBDF1 RHOB RHOD RHOV RIDA RING1 RIPK2 RMDN2 RND1 RNF128 RNF144B RNF20 RNF38 RNFT1 RNPS1 RO60 ROMO1 RORC RPL26L1 RPN1 RPP21 RPRD2 RPS27L RPUSD1 RRAGA RRAS RRBP1 RSF1 RTF1 RTKN RTL6 RTN4 RTRAF S100A1 S100A6 SALL1 SAMD4A SAMD5 SARAF SBDS SBK1 SC5D SCAF8 SCAMP1 SCAMP3 SCAND1 SCCPDH SCGB1A1 SCOC SCP2 SCTR SDC1 SDC2 SDF2 SDHB SDHC SDHD SDSL SEC16A SEC22B SEC31A SEC61B SEC61G SEC63 SECISBP2L SEL1L SELENOP SELENOS SEMA3C SEMA6A SENP6 SEPTIN10 SEPTIN2 SEPTIN8 SERINC1 SERINC2 SERPINA1 SERPINA11 SERPINA5 SERPINA6 SERPINC1 SERPIND1 SERPINF1 SERPINF2 SERPING1 SERPINH1 SERPINI1 SESTD1 SETD7 SETDB1 SF3B4 SFRP5 SFT2D2 SGCE SH3BGRL2 SH3D19 SHTN1 SIAE SKIC3 SKP1 SLC12A4 SLC15A2 SLC16A12 SLC16A7 SLC1A1 SLC20A1 SLC25A1 SLC25A12 SLC25A13 SLC25A17 SLC25A27 SLC25A3 SLC25A4 SLC25A5 SLC25A6 SLC2A2 SLC2A4RG SLC30A7 SLC31A1 SLC35B1 SLC35F5 SLC37A4 SLC38A10 SLC38A3 SLC38A4 SLC39A11 SLC39A14 SLC39A5 SLC39A7 SLC39A9 SLC40A1 SLC44A1 SLC45A3 SLC45A4 SLC4A2 SLC4A4 SLC52A3 SLC6A8 SLC7A2 SLIRP SLIT2 SMAD1 SMAD3 SMAD5 SMARCA1 SMARCC2 SMARCD1 SMARCE1 SMDT1 SMIM1 SMIM14 SMIM7 SMIM8 SMLR1 SMTN SNRPN SNX17 SNX4 SOCS3 SOD1 SORBS1 SORBS2 SORD SORT1 SOX9 SPAG8 SPARC SPART SPATS2L SPCS2 SPIN1 SPINT1 SPINT2 SPP1 SPP2 SPPL2A SPRED1 SPSB3 SPTBN1 SQSTM1 SREBF2 SREK1 SRP19 SRPX SRXN1 SSR2 SSX2IP ST13 ST3GAL5 ST6GAL1 STARD10 STAU1 STAU2 STK16 STK25 STPG4 STRAP STRIP2 STRN3 STT3B STX18 SUCLG1 SUCLG2 SUGT1 SUMF1 SUMO1 SUN1 SYNE2 SYNJ2BP SYPL1 TAF11 TARDBP TARS3 TASOR TAX1BP1 TAX1BP3 TBCA TCAF1 TCEA2 TCF7L2 TEAD1 TEAD2 TENT5A TERF2 TF TFG TFPI2 TFR2 TGIF1 THAP2 THAP5 THNSL1 THOC5 THOC6 THOC7 THRA TIA1 TIMM17A TIMM8B TIMP3 TJP1 TLE1 TLR3 TM2D1 TM2D2 TM2D3 TM4SF1 TM4SF4 TM7SF2 TM9SF2 TM9SF3 TMA16 TMA7 TMBIM6 TMC4 TMED10 TMED4 TMED7 TMEM106B TMEM123 TMEM128 TMEM131 TMEM132A TMEM135 TMEM147 TMEM14A TMEM184C TMEM205 TMEM208 TMEM238 TMEM242 TMEM245 TMEM248 TMEM254 TMEM263 TMEM33 TMEM41B TMEM51 TMEM54 TMEM59 TMEM68 TMEM82 TMEM9 TMEM97 TMEM98 TMPRSS6 TMTC4 TNFRSF21 TNKS2 TNRC18 TNS1 TOGARAM1 TOM1L1 TOMM7 TOR1A TOR1AIP2 TOX3 TP53BP2 TPD52 TPGS1 TPK1 TPM1 TPM4 TPP1 TPRG1L TRAF4 TRAM2 TRAP1 TRAPPC13 TRIB1 TRIM13 TRIM3 TRIM8 TRIO TRIP6 TRIT1 TRPC1 TSC22D1 TSC22D2 TSC22D4 TSEN34 TSHZ1 TSN TSPAN13 TSPAN15 TSPAN3 TSPAN5 TSPAN6 TST TSTD1 TTC3 TTR TTYH2 TUFM TUFT1 TWF1 TWSG1 TXN2 TXNDC12 TXNDC15 TXNDC17 TXNDC5 TXNDC9 TXNIP U2AF2 UBB UBC UBE2E2 UBE2E3 UBE2K UBE4B UBFD1 UBL5 UBXN4 UBXN6 UFL1 UGDH UGP2 UGT8 UNC13D UNC45A UNC50 UNC5CL UPP2 UQCC3 UQCR10 UQCRC1 UQCRC2 UQCRFS1 UQCRQ USP14 USP16 USP22 USP53 USP6NL UTRN VAPA VASH2 VASN VAT1 VAV3 VCAM1 VCL VDAC1 VEGFA VEPH1 VEZT VGLL4 VMA22 VMP1 VPS25 VPS29 VPS41 VPS51 VTN WASL WBP1 WDR13 WDR35 WDR73 WDR83OS WFDC2 WLS WSB2 WWC1 WWC2 WWP2 WWTR1 XBP1 YAP1 YES1 YIPF2 YIPF3 YIPF5 YIPF6 YPEL2 ZBED5 ZBTB20 ZBTB44 ZC2HC1A ZC3H7B ZCCHC17 ZDHHC14 ZFAND1 ZFAND5 ZFAND6 ZFP36 ZFPL1 ZFPM1 ZFR ZFYVE16 ZFYVE21 ZGPAT ZHX1 ZKSCAN1 ZMYM2 ZMYND11 ZMYND8 ZNF146 ZNF148 ZNF219 ZNF24 ZNF260 ZNF32 ZNF326 ZNF358 ZNF395 ZNF428 ZNF444 ZNF532 ZNF664 ZNF862 ZNHIT1 ZYG11B
Column: ADVS-11-2403095-s017.xlsb-Cholangiocytes_DEGs-gene

Genes (211): ATF1 ATF3 BACH1 BCL11A BCL3 BCL6B BCLAF1 BDP1 BHLHE40 BRCA1 CEBPA CEBPB CEBPE CEBPG CEBPZ CLOCK CREB1 CREB3 CREB3L1 CREB5 CREM CTCF CTCFL CUX1 E2F1 E2F2 E2F4 E2F8 EGR1 EGR2 EHF ELF1 ELF2 ELF3 ELF4 ELK3 ELK4 EP300 ERG ETS1 ETS2 ETV3 ETV5 ETV6 ETV7 EZH2 FLI1 FOS FOSB FOSL1 FOSL2 FOXA1 FOXA2 FOXA3 FOXO1 FOXO3 FOXO4 FOXP2 GABPA GATA1 GATA2 GATA4 GATA5 GATA6 GLIS2 GMEB1 GRHL2 GTF2F1 HDAC2 HIVEP1 HLF HNF1A HNF1B HNF4A HNF4G HOXA5 HOXB7 HOXD8 HOXD9 IRF1 IRF2 IRF3 IRF4 IRF5 IRF7 IRF8 IVD JDP2 KDM5A KLF1 KLF11 KLF13 KLF2 KLF3 KLF4 KLF5 KLF6 LHX2 LMO2 MAF MAFF MAX MAZ MEF2C MEIS1 MEOX1 MEOX2 MITF MLX MSC MSX1 MXD4 MXI1 MYBL2 MYC NELFE NFAT5 NFE2 NFE2L2 NFIA NFIC NFIL3 NFIX NFKB1 NFKB2 NFYA NFYB NFYC NKX6-2 NR1H4 NR1I2 NR2C2 NR2F1 NR2F6 NR3C1 NRF1 ONECUT1 ONECUT2 PATZ1 PAX5 PBX1 PDX1 PGAM2 PML POLE4 PPARA PPARG PRDM1 PRKAA1 RAD21 RARA RARG RB1 RCOR1 REL RELA RELB REST RFX5 RFX6 RUNX1 RUNX2 RUNX3 RXRA SAP30 SMARCA4 SMARCC2 SOX10 SOX13 SOX17 SOX18 SOX7 SOX9 SP3 SP4 SPI1 SPIB SPIC SREBF1 SREBF2 STAT1 STAT2 STAT3 STAT5A STAT5B SUPT20H SUZ12 TAF7 TAL1 TBX21 TCF7L2 TEAD1 TEAD2 TEAD3 TEAD4 TFDP1 TFDP2 TFE3 TFEC THAP11 THRB TP53 UBTF USF1 USF2 WT1 XBP1 YY1 ZBTB7A ZKSCAN1 ZMIZ1
Column: ADVS-11-2403095-s005.xlsb-Regulon_subtype-regulon

Genes (645): A2M ABCA1 ACAP2 ACKR3 ACOD1 ACOT13 ACP5 ADAM8 ADAMTS12 ADGRE5 ADH5 ADORA2B ADRM1 AHCTF1 AHSG AIF1 AIMP1 ALB ALOX5AP ANTXR2 ANXA2 APP AREG ARF4 ARHGAP25 ARHGAP5 ARHGDIB ARID5A ARL5B ARL6IP1 ARMH3 ARPC5L ASNS ATF4 ATP5F1A ATP5F1C ATP5MK ATP5PO ATP6AP1 ATP6V0D1 ATP8A1 AZIN1 B2M B3GNT2 BACH1 BARD1 BCL10 BCL2A1 BRK1 BTF3 BTG1 C4BPA C5 C6 C6orf62 CAB39 CACYBP CALML4 CAPZA1 CBX3 CCL23 CCL3L1 CCL4 CCL5 CCND2 CCNL1 CCPG1 CD14 CD163 CD164 CD2 CD37 CD63 CD69 CD8A CD9 CDC37 CDK13 CDNF CEBPB CEP104 CFL1 CFLAR CFP CHID1 CHST12 CISD3 CISH CKB CLCN3 CLEC3B CLEC4F CLK1 CNDP2 CNOT9 CNP COL18A1 COL19A1 COQ4 CORO1A COX7A2 COX7C COXFA4L3 CPOX CPPED1 CRABP1 CREM CRIP1 CRLF3 CSF2RB CSNK1A1 CSRNP1 CST3 CST7 CTSA CTSC CTSH CXCL12 CXCL2 CXCR4 CXCR6 CYBB CYCS CYTH1 CYTIP DBI DCTN3 DDIT4 DDX3X DDX5 DEK DENND5A DGAT2 DNAJB1 DNTTIP2 DRAP1 DUSP1 DUSP2 DUSP5 DUT DYNLL1 ECHDC1 EDDM3B EDEM1 EEF1A1 EEF1B2 EGFL7 EGLN3 EGR1 EIF1 EIF2S2 EIF3J EIF4A2 EIF4G2 ELF1 ELL2 ELOVL5 EMILIN2 ENO1 EOMES ERBB3 F13A1 FADD FAM111A FAM117A FBL FBXO39 FCER1G FCGR3A FERMT3 FETUB FGD3 FGL2 FKBP8 FNBP1 FNIP2 FOLR1 FOS FOSB FSCN1 FTL FUS G0S2 G6PD GADD45B GAPDH GARS1 GBP1 GFOD1 GIMAP2 GIMAP4 GLA GLIPR1 GLIPR2 GLUL GMFG GNAQ GNAS GNB2 GNLY GPR171 GPR18 GPR183 GSN GSTO2 GZMK H2BC21 H3-3A HBB HBEGF HBM HCLS1 HERPUD1 HES1 HIF1A HINT1 HK3 HMG20B HMGB1 HMGCS2 HMGN3 HMOX1 HNMT HNRNPA0 HNRNPA2B1 HNRNPH1 HNRNPM HNRNPR HOPX HPS5 HRG HSD11B1L HSPA6 HSPA8 HSPB1 HSPD1 HSPE1 HSPH1 IARS1 ID2 IER3 IER5 IFI35 IFI44L IFIT1 IFITM1 IFITM3 IFNGR1 IFNGR2 IGF2R IL1RAP IL4R IRF8 ISG15 ITGA4 ITGB1 ITGB2 ITIH4 ITM2B JARID2 JMJD1C KAT6B KCNIP3 KCNJ15 KIAA0930 KLF2 KLF6 KLHDC4 KLHL15 KLRC1 KLRK1 LAMP1 LAP3 LAPTM4A LAT2 LCK LCP2 LDHA LGALS3BP LMBR1 LMO2 LRPAP1 LRRFIP1 LTBP2 LYPLA1 LYST MAFF MAL MAP2K3 MAP3K8 MAPK6 MCOLN2 MDK MEF2A MEF2C MEX3C MIF MINDY1 MOB3A MPP1 MSR1 MT-ATP6 MT-CO1 MT-CO2 MT-CO3 MT-CYB MT-ND1 MT-ND2 MT-ND3 MT-ND4 MT-ND4L MT-ND5 MT1A MX1 MYB MYCBP2 MYD88 MYLIP NABP1 NAGK NANS NAP1L1 NARS1 NCBP2 NCKAP1L NCR1 NDEL1 NDFIP1 NDRG1 NDUFAF3 NDUFB2 NDUFB9 NEDD9 NFIL3 NFKB2 NFKBIA NFKBID NHERF1 NKG7 NLRP3 NME2 NMT1 NOTCH2 NPL NPM1 NPW NR1H2 NR4A1 NR4A2 NR4A3 NRP1 NSA2 NT5DC2 NUCKS1 NUDC NUDT3 NUPR1 OAS1 OAS2 ODC1 OLFM1 OLR1 OPTN P3H1 PABPC1 PAXX PCBP1 PCF11 PDCD4 PDE3B PDE4B PDIA3 PER1 PFN1 PGD PGK1 PGLYRP1 PHACTR1 PHF20L1 PHKG2 PHLDA2 PIK3AP1 PIK3R1 PIK3R5 PIM1 PIM2 PITPNA PKN1 PLBD1 PLD3 PLK3 PLP2 PLVAP PLXNC1 PMAIP1 PML PNPLA2 PNPLA8 PNRC1 POLR1D PPIA PPIB PPP1CC PPP1R10 PPP1R12A PPP1R12C PPP1R15A PPP2CA PRDX1 PREX1 PRF1 PSAP PSMA7 PSME1 PSME3IP1 PSMF1 PSPC1 PTMA PTPN1 PTPN6 PTPRC PTS PYCARD PYCR3 RAC1 RACK1 RASGEF1B RBBP6 RESF1 RGS1 RGS10 RGS2 RHEB RHOB RHOH RILPL2 RNASE4 RNASEK RND3 RNF121 RPIA RPL10A RPL15 RPL21 RPL22 RPL22L1 RPL23A RPL26L1 RPL27 RPL28 RPL3 RPL31 RPL34 RPL35A RPL36A-HNRNPH2 RPL36AL RPL37 RPL38 RPL39 RPL4 RPL6 RPL7 RPLP2 RPS11 RPS12 RPS13 RPS15 RPS15A RPS17 RPS18 RPS2 RPS20 RPS21 RPS23 RPS25 RPS27A RPS27L RPS28 RPS4X RPS5 RPS6KA1 RPS8 RPSA RSAD2 RSRC2 RTRAF S100A1 S100A10 S100A11 S100A12 S100A4 S100A6 SAMHD1 SAMSN1 SARAF SAT1 SCARB1 SCARB2 SCG5 SCP2 SDC2 SDS SEC24A SEC61B SEC61G SELENOF SELENOT SELL SEMA4A SEMA6D SEMA7A SEPTIN1 SERBP1 SERINC3 SERPINB6 SERPINE1 SERPING1 SERTAD1 SF3B6 SH3BP2 SH3BP5 SIPA1 SIVA1 SKAP2 SLAMF7 SLC16A3 SLC16A6 SLC25A25 SLC25A36 SLC25A6 SLC38A2 SLC47A1 SLCO4A1 SLPI SMC3 SMC6 SMNDC1 SMPD1 SMPDL3A SNF8 SNRPE SNRPF SNRPG SNX10 SNX9 SOCS3 SOD1 SOD2 SON SP4 SPON2 SPP1 SPRY2 SPSB1 SRGN SRI SRPK2 SRRM1 SRSF11 SRSF3 SRSF5 SRSF7 SSR3 SSR4 STAT1 STC1 STING1 STK17A STK17B STK4 STPG4 STX11 SULT1A3 SUMO1 SUSD6 TBC1D15 TBCA TCF7 TESC TESK2 TF TFIP11 TFRC TGFBI TGM1 TIMD4 TIMM8B TIMP1 TIPARP TKT TLR2 TMEM131L TMEM134 TMEM160 TMEM9B TMSB10 TMSB15B TMSB4X TNF TNFAIP3 TNFAIP6 TNFSF13 TNFSF9 TOM1 TOMM7 TP53INP1 TP53INP2 TPD52L1 TPI1 TPM4 TPT1 TRAT1 TRUB2 TSPAN31 TUBA1B TUBA4A TUBB4B TXK TXNIP UBALD2 UBB UBC UBD UBE2L6 UBE2W UBXN11 UNC119 UNC13D UPP1 VCAN VMP1 WDFY3 WDR74 WFDC2 WIPF1 XCL1 YPEL3 ZFAND5 ZFP36 ZFP36L1 ZFP36L2 ZMIZ1 ZNRF2 ZSWIM6 ZYX
Column: ADVS-11-2403095-s003.xlsb-DEGs_celltype_group-gene

Paper: PMC11321654 (part 5 of 9)
